Paper: PMC6538608
Gene lists read by software from the paper's tables and supplementary files (Rummagene). Names were converted to human gene symbols, whatever the organism studied; row order is not kept.

Column: 41419_2019_1650_MOESM2_ESM.docx-2-Gene_name
Caption: experiments were performed. The siRNA and vector construction primer sequences are listed in Table **S1**  Table S1–6
Genes (120): SPRR2A ACTR2 VTA1 HDAC6 CDH1 MCM7 APEH GSPT1 SART3 TRIM15 COPS7A ARRB2 PAK1 ARHGAP17 CAPZA2 CASP3 ATF2 NOP9 IDE NPHP4 ESR2 NPM1 YES1 USO1 EP300 DNM1 RPA2 RAD21 RPA3 PAK2 SLX4 NEDD9 SHMT2 CD2AP WASHC1 ACD GSPT2 CBLL1 MYO18A WASL ABI1 ASAP1 PXN MYLK PTPN1 SNX1 CORO1B OBSL1 SUCLG2 MLH1 KCNA2 EWSR1 MYO1E ACTR3 EGFR FER RDX CUL3 PAN2 KCNA3 DNM2 SDC3 ATG7 CHD3 IQGAP1 UGDH SYK CTNND1 SSB YWHAB ELAVL1 HEXIM1 TNK2 SH3BP2 PDK2 NCF1 WIPF1 SYNCRIP STAT1 PLAUR EXOC8 DBN1 SHMT1 SIRT1 MYO5C SDHAF2 NHSL2 SHANK2 LMNA GRB2 ME1 ATP6V1C1 RPA1 FLNA SNW1 ACTG1 SYNPO UBL4A PTK2 TINF2 KIFC3 SH3PXD2A MYH9 ARPC2 SNX2 ARPC4 CTNNA1 ARRB1 CDC37 PPP1CB CRB2 ARPC3 THY1 EGLN3 SMURF1 MTSS1 NONO NTRK1 MYO19 BTRC
